Source: Rummagene, which extracts columns of genes from supplementary tables. Genes are given as human symbols even where the study used another organism, and not in the table's order.

Genes (30): ROR2, SOCS1, AXL, ROR1, DKK3, MX1, VDR, HOXC8, FZD10, SERPINE1, TGIF1, NKX2-5, WNT6, TLE1, INHA, IFITM1, WNT5A, IFI35, DKK4, PSMB8, HNF1A, GJA1, EGFR, PPP2R2C, TGFB2, SMO, INHBB, SOX8, TLE4, MYC
Column: v1.xml-Table_1-Gene_Symbol

Paper: PMC2614677
